Paper: PMC10888464
Gene lists read by software from the paper's tables and supplementary files (Rummagene). Names were converted to human gene symbols, whatever the organism studied; row order is not kept.

Column: genes-15-00166.nxml-Table_3-Gene
Genes (23): OR10D3 OR10G6 OR10J1 OR10J4 OR10R2 OR10V1 OR1D5 OR2G2 OR2G3 OR2M4 OR2T1 OR2T27 OR2T6 OR3A1 OR3A2 OR4B1 OR4D10 OR4D11 OR4D5 OR5B21 OR5B3 OR6M1 OR6X1
